Paper: PMC9727756
Gene lists read by software from the paper's tables and supplementary files (Rummagene). Names were converted to human gene symbols, whatever the organism studied; row order is not kept.

Column: media-2.pdf-0-TRIM28
Genes (49): PGP, SLC27A5, TOX4, ELP3, KDM5C, RIMOC1, EIF2S2, ANGEL1, ZBTB45, DENND5A, RPN2, ZNF829, PAXIP1, DDX39B, CHST9, HMGB1, MAP3K14, CXorf38, MFN1, SWT1, SMPDL3A, USP22, CELSR1, WDR87, ZNF345, WDR59, EMC6, ERP44, CSTF2, UBE2L3, MBOAT7, SPOP, SEC62, CHUK, GNAS, ZNF644, ZNF581, MED13, CCND3, RING1, PPP1R13L, MARCHF5, NIPBL, MGA, CCNC, WDR83, UBE2M, TMED2, HDLBP

Column: media-2.pdf-1-PNLIP
Genes (49): NOVA2, GARIN6, OR52W1, SLC2A14, PTGIR, TMEM145, DPAGT1, EQTN, ETV3, ZNF541, NIBAN3, XYLT2, CDK8, CPEB4, ADAMTS2, CTU1, CEACAM7, FAM187B, RDH13, CCNP, TMEM54, HGSNAT, SPEN, EXT2, ZNF503, ALDOA, BCO2, HOXC13, CCDC61, ANXA7, PHF6, RHOJ, MYO1A, CREBZF, SH2D7, IL16, LGALS7, ATXN7L2, LZTS1, CASP12, RSPH6A, RLN3, EHMT1, RREB1, KXD1, STYK1, SAMD4B, FLT3LG, NUTM2A

Column: media-2.pdf-5-TRAF2
Genes (51): RALGPS1, CA12, FAU, ZNF584, OR4M1, RIC8A, DNAJC12, PNLIPRP2, PILRB, CLEC4E, ZNF544, SMURF2, SEMA6A, JDP2, MAP1LC3B2, FAM184B, SMARCAD1, RHOB, GPR4, LRFN3, ZNF507, IFT81, USP7, CST3, HLA-DMB, LGI4, CLRN3, ATXN3L, UMODL1, GRIK5, VN1R2, THBS3, OR6K3, DDX42, SNRNP40, SAP30, COP1, PLEKHA1, RELB, DDI1, CD93, SNRPA, MAGEC2, SBK2, LDLRAD3, B3GNT9, TRIM22, FBXL18, SIPA1L3, GUCY1A2, TBC1D16

Column: media-2.pdf-6-LATS2
Genes (51): CALR3, RPTOR, PGAM4, VNN2, DYRK1B, ELP1, NR1H4, AP3D1, PKM, CSMD3, GRK1, BICDL2, KRT74, IL15RA, ZNF707, PTPN13, PLEKHF1, AKAIN1, TCEANC, RTCB, KMT2C, DYRK1A, EPPK1, KRTAP21-2, SIN3A, TBX18, HSF1, KLHDC3, SDC2, ESYT2, FARSB, ATP5ME, MOGS, CHST6, ZC3HAV1L, PCSK5, LINGO1, PRAMEF6, ZBTB35, C15orf61, PCDHA1, ABI3BP, PRMT6, TRIM34, MYCBPAP, SAMD12, PLSCR5, PBDC1, CYFIP1, ELOA, LEF1

Column: media-2.pdf-7-LRAT
Genes (51): TPX2, DET1, ANKRD33B, KLK6, LIPF, GSDMA, BEST2, SETBP1, EHMT2, HDC, FLVCR2, MRAS, HPN, MED19, SOD3, NR2C2AP, FBXO8, SOS1, CYP2C19, ZNF610, COPE, MTOR, CXXC5, MED20, RIMBP2, SPNS2, ATG5, HECTD1, OLIG1, NAP1L4, GP6, COL5A1, DDB2, CTU2, USP12, TEX9, PPP1R15A, OTOF, CBX2, DPH1, TTC3, CELA3A, AOC2, KBTBD6, MED13L, RSPH9, KDM6A, UNC13C, APOB, H1-5, PARD3B

Column: media-2.pdf-8-PAPL
Genes (46): NUMA1, ABCE1, TPRN, NLGN4X, SP110, ZNF497, DMKN, RAB20, ERAS, C19orf12, MAMDC4, SERPINB2, LBX1, ANP32A, USP9X, GRAMD1B, BAIAP2L1, NHLRC3, FOXL2NB, MED14, NMT2, ZSCAN1, GIMAP5, KIFBP, IFITM3, PLEK2, NXPH4, HTATIP2, TUB, RECQL5, SPAM1, MIF, GUCA1B, ZBTB14, PEX11G, RUNX2, FSAF1, RHEBL1, FOXI3, MAPK14, C6orf163, ZNF649, MAGEE2, PCTP, RPS6KB1, RAMP2

Column: media-2.pdf-10-OR6B2
Genes (50): DNAJA4, CCL2, ONECUT2, HVCN1, SPDL1, SLC17A7, IFNA8, SMIM17, RBM17, FOXJ3, RBM8A, MZF1, ETHE1, TSLIG2, OR2T4, USF2, UBE2Q2, ENGASE, MED16, TCEA2, NTN5, FAM229B, PLEKHG7, CSTF1, PRR27, PIK3CB, C19orf18, P2RX1, CENPV, DCAF15, DYNLT1, EIF1, HLA-DOB, MACF1, FDPS, NDUFAF1, CALML6, TCF19, GPR75-ASB3, POLR2L, EHBP1L1, CDK5R1, CAPN1, RPS4Y2, CDC27, NFKBIB, PRR32, BCL2, NALCN, C3orf62

Column: media-2.pdf-11-hsa-mir-7153
Genes (44): FGF11, IGDCC3, DNAJC18, OR5I1, CSGALNACT2, NKX2-8, TFAM, AATF, ZNF527, DCAF12, SNX22, HK2, CHRDL2, MYADM, SCUBE1, GRAMD4, IPO11, NUDCD2, PTMS, GALR2, CKM, ZNF493, CLYBL, SYT16, SLC7A1, TULP2, RTRAF, LPO, ACTL7A, GNPDA1, OR5D18, TMED10, LSM14A, MKI67, LYPD4, NDUFAF4, ZFP3, ZNF816, AFF2, LMNTD1, NUCB1, OPA3, MINDY4, PACSIN2

Column: media-2.pdf-14-C1R
Genes (47): OR10H4, PLCE1, SSX2IP, HDAC2, KRTAP3-3, ZNF563, ENDOU, ARHGAP11A, ARHGEF37, LHX2, KRT10, MAGOH, LRRC57, GPN3, ZNF511, AOAH, ELMOD2, LGALS7B, GCN1, PSMD10, ALDH16A1, MATR3, RSRP1, PCID2, IGLON5, NUTM1, FRMD3, DTYMK, EPHB4, LRRC75B, EFCC1, MAN1C1, NUFIP2, MAP2K7, OCIAD2, CCDC77, MYBL2, SLC6A4, VWA3A, TSPYL6, CLEC2B, SERPINA5, CFHR3, PHF20L1, ZNF592, SAPCD1, IL1RN

Column: media-2.pdf-18-SNAPC5
Genes (48): FAM156A, DPP6, DHPS, TSEN34, MAP2K1, UNC5C, EID2B, GABRB3, IKBKE, KIN, RCN3, POGLUT3, CGREF1, POU2AF1, GCSAML, NT5C2, CMC1, IL33, NMNAT3, CR1L, ARHGAP10, MMP19, LETM1, CSNK1A1, NLRP6, DND1, C11orf52, PDCD11, NMU, CASP1, ADAM33, RANBP1, TMEM18, CXCL14, HLA-A, ATXN7L3, RNASE6, ZNF470, PZP, CDCA4, CHST3, WASHC3, OR1N1, CABYR, AUNIP, TCAP, STAP1, PRX

Column: media-2.pdf-33-RABL6
Genes (46): GJA10, NT5M, CHORDC1, KMT2B, CRADD, FLT1, TUBAL3, TRPC5, PRMT3, MTRF1, SUSD3, CALM3, WDPCP, C11orf87, RC3H2, CNTNAP1, BHLHE22, ACTRT2, TPRG1L, ZNF114, CCNL2, GDF2, GSX2, LBP, IL31, SLC7A5, KRTAP10-2, PDZD2, MAGEA6, TNFRSF21, MGARP, PRAC1, ALMS1, PTH, TLE3, MUC4, TMEM187, OR5C1, ADAT3, CAMK2G, CTSA, ZNF444, CAVIN1, DOCK11, HRK, KDELR1

Column: media-2.pdf-45-ANPEP
Genes (48): FASTKD1, ABCD2, MARF1, ST3GAL2, PEX11A, CCDC34, FLOT2, LRP3, KPTN, MSX2, SGCZ, RPH3AL, SNW1, SSR2, CDX2, TBC1D12, SCN9A, TMEM184B, CXXC4, SRGN, KRT35, PPP6R2, HOXC12, DPP9, NCAPH2, DXO, PRSS54, SPIRE2, SPINK8, GALNT10, CCDC120, TXNDC8, ADPRS, ANTXR1, HEXD, C2CD4A, MSC, METRNL, RFPL2, AGL, TPT1, MALT1, CTHRC1, RPP25, RNF152, NACA2, TXNDC9, ZER1

Column: media-2.pdf-59-C4orf36
Genes (47): PDCD1LG2, TBCC, SLC22A10, ALG11, ABCB10, GDF10, GUCY2D, RAB39A, EDA2R, GATA4, SLC35A5, CAPN3, IPO9, PGR, SLC17A2, LILRA2, PATE3, PODNL1, POLR3E, THBS1, UQCC5, RPS8, ASTN2, SIGLECL1, GFER, CYB5B, TBCB, UBTD1, MAPK8IP2, ACE, GK2, MPP3, SBSN, MUC20, EFCAB6, CAPZA3, CIMAP3, FFAR2, JPH3, SLCO1B1, SLC10A2, SLC7A2, KCNQ3, ASB1, EPOP, LGR6, RAP2B

Column: media-2.pdf-72-PANX1
Genes (49): AGR3, ZNF226, LDLRAD4, KCTD12, PGPEP1L, C11orf16, IL11RA, KRTDAP, MAP1S, SYCE1, IFNA6, KLHDC8A, POFUT4, ITGAM, GABARAPL2, GJB4, ADK, SEC23IP, FNIP1, DEFB134, ANTXR2, PDZD11, TUBD1, OR2S2, TSHZ2, ATP2A3, COL19A1, PCARE, ZNF420, FSD1, C6orf120, HEY1, NPY, CCT6A, IFNL4, ZKSCAN4, GOT1, H2AC20, OST4, NUDT16, PSMB1, CBX8, MLANA, COX5A, PFKFB1, FAM47B, PARP8, ABCC9, RUBCN

Column: media-2.pdf-75-hsa-mir-4712
Genes (49): BORCS8-MEF2B, KRTAP2-1, CRISPLD1, HS3ST1, CLTC, PRDM1, LYPLA1, LYPD6, ESAM, SPEM2, ODF2, ZSCAN2, HBP1, RAB6C, ERAP2, EDRF1, RTL4, MRPL10, TOMM6, BAMBI, MNMIP1, EMSY, PIK3CG, LRMDA, MISO1, LRP1, PROSER1, GEMIN7, FCHO1, PRLH, DLG4, ABITRAM, ARHGAP9, PINLYP, PAX5, SYT8, PKIA, CHST14, SUDS3, ZFP82, ZBTB49, SBSPON, GKN2, CCDC191, PACSIN3, FYB1, TLK1, POLR3A, CHRNE

Column: media-2.pdf-76-DMTF1
Genes (48): CACNG3, UCP3, CHCHD10, KLHL36, LRRC30, LILRB3, DHDH, ENOSF1, LSM14B, STPG2, BLTP3B, RPS26, MARCHF4, DHX58, PRELID3B, BTN2A2, IL3, SMIM29, ZCCHC17, OR10A6, SUCLA2, FIZ1, TEAD2, DDX49, BMAL1, DDX19B, GSK3B, ZNF710, MED17, TUBB2A, CYP46A1, GZMK, SERINC2, SHC3, ZFY, KANK1, SND1, SIGLEC5, PENK, SEC14L2, OR6X1, FOXR2, H3C8, MAP3K2, KCNB2, SLC44A3, SERPINB3, DTNA

Column: media-2.pdf-81-LHPP
Genes (45): TMEM132E, MRPL35, PROM1, CLU, NPY5R, ZNF814, SLC25A5, OR4F6, B4GALNT3, LRWD1, LIPK, MAJIN, MTG1, MCCC2, SHISA8, CHMP4A, ZNF467, TAAR2, HCN3, OBP2A, ACVR1C, MSH4, NTAN1, KMT5A, SHBG, LRRC8D, GDNF, ATP12A, VPS13C, KRT24, KDF1, XRCC1, HCN4, TTLL1, GABBR2, PRRT1, CACNG2, TMEM126A, PCDHGA3, ERH, TAS2R8, SQOR, NUP210L, SRGAP2, ZNF516

Column: media-2.pdf-82-RAX2
Genes (50): PTCH1, MSX1, ZNF821, CLCN5, NAA11, OR9Q2, BCDIN3D, ZNF383, SLC30A5, CHST10, BEX3, PBXIP1, CLEC5A, RASIP1, FAM107B, SIM2, BOK, SPATA31A3, MASP1, KIF26A, CSTF2T, ERGIC3, DERA, SLC71A1, SPPL2A, CSF3, COQ10A, RFESD, VAMP1, SLC2A8, ALG9, CSF2RB, FANK1, TWSG1, RB1, ADCY3, SLC25A42, PDK2, ENTHD1, SHE, RGSL1, RPN1, INA, IL4I1, CTH, TAF1A, WNT2B, LRRFIP2, GLTPD2, MRPS10

Column: media-2.pdf-99-ACTR6
Genes (48): RAB34, SPDYE1, SLC52A3, DIMT1, A2ML1, RD3L, RGS21, OR1C1, CEP120, RPL19, DMPK, HR, DEFB119, MOSPD2, PEX2, TUBG2, HIC1, KLF11, RHOV, PKD2, ZNF668, TUBGCP6, PIK3AP1, DRAM2, APOBEC3A, GARNL3, FAM133A, HCCS, RIIAD1, MANBA, CCR4, RSPH10B2, CEP85, MYB, ELAC2, IGDCC4, GFI1B, COL5A3, ZNF785, C9orf40, VWA8, ABCC1, GFOD1, LGALS16, YTHDF1, RAB37, DEFB106B, UPB1

Column: media-2.pdf-151-PRLR
Genes (39): ST8SIA6, FAM3C, ZBTB26, COX15, TSPO, RRH, AMBN, WDR7, NEK10, ELOVL4, SAMD1, SOX13, RIPK4, FGR, NUS1, GABPB2, AVPR2, LMBR1L, EXOC3, HLA-F, CAVIN4, EPAS1, SCN1A, VTI1B, CFAP65, ATP2C2, STT3B, MTFP1, NPC1, CAPN6, BORCS6, CACNA2D1, TMEM167B, ARMC2, RPP38, ZNF716, ART4, CCT8, AIFM3

Column: media-2.pdf-157-PFN4
Genes (47): FBXO43, FAM50A, CCNJL, TRAM1L1, PLAGL2, IGFBP1, CST11, NDUFB11, NUDT13, OSTF1, SLC45A4, GPHRA, TMEM35B, ABCA2, DCAF12L1, CYP2F1, RHBDD1, TLR7, ANKRD29, PIAS4, CEP95, VCF2, SSNA1, KRTAP5-11, NUDT18, RGS8, CES3, SYBU, HIGD2A, DYTN, GLG1, ATG4C, TRPV1, C4orf33, FASTKD3, L3MBTL4, ZNF665, ZIC2, CISH, ARHGEF25, NAP1L3, ST8SIA3, RTF2, IFNA13, CCDC183, FBXL5, FABP7

Column: media-2.pdf-177-SLC35G5
Genes (50): CTAGE15, RAB4B, SOWAHD, CFAP298, GSTA1, ARHGAP42, WNT6, CRYGA, TMEM132D, PLA2G4B, MTARC2, PTP4A3, SPMAP2L, OR5B2, MAST3, DSG4, CCDC107, HNRNPR, FAM47E, FAM171A1, ING2, RAB3B, NCF1, C20orf141, PMF1-BGLAP, SLC41A2, TEC, ZNF729, ACADL, TAGLN, HCN1, GDI2, CLK2, ZDHHC7, GPR45, KLF1, RAP1GAP, SIRT7, RAB6B, GRIK1, GHRL, WDR26, DHCR24, KRTAP9-3, PSMD14, ISG15, INO80, ARRDC4, ACSM5, GPR155

Column: media-2.pdf-181-RPL23A
Genes (45): DNAAF8, SLC44A4, MAST1, ZBTB46, PTPN6, OR10R2, HGF, ARHGEF19, OR51F2, MS4A1, SLC35H1, BPIFB4, VWA5A, CD40, OR2A7, PRTG, ATXN3, PRELP, LGALS9, OR5K3, ISY1, KLHL29, QNG1, PDE6A, DISP2, MIEF1, HOXA5, MRPL13, ORC4, CAMKV, GLDC, RPS6KC1, KLK8, BLK, GPATCH1, CAMTA2, EXOSC8, ARHGAP12, MT3, SNAPIN, NECAB3, ZNF813, KCND2, CLIC4, PAQR5

Column: media-2.pdf-187-PPIL1
Genes (41): KCTD11, H4C13, MYH7, METTL26, HLTF, SNF8, GDA, OR5AN1, SLC25A45, CTAGE6, ABCA4, ARF5, HROB, STXBP1, CMC4, ANXA13, CASP7, MMP14, GCA, MUC5B, DCTN1, SUPV3L1, KRR1, ST14, RNF43, OGFOD2, GRB2, APCDD1L, TNFSF8, CSF1R, SMPD3, ATG4B, EAF1, NFATC4, RAB25, LAMA4, AJUBA, H2AC19, TMCO5A, ITGB1BP1, ZBED11

Column: media-2.pdf-188-RPL23
Genes (43): C1orf53, MMGT1, HNF1A, EFEMP1, PCM1, GTF3C2, LELP1, ZNF559-ZNF177, RHOXF2, SRD5A3, MAK, IFIT1B, CLMN, PCDHGA9, PLA2G2F, CLIC2, POLR2B, SENP5, ECH1, RAVER1, DSN1, CYP2J2, TESMIN, NEK3, ZNF80, PAX9, TBC1D25, ACCSL, ZSCAN5B, DFFA, ATP1B2, ASF1B, ALKAL2, WDR35, PPL, GCM2, TBXT, SEC14L5, GFRA4, PFDN4, SETDB1, CASP2, SOX14

Column: media-2.pdf-189-KIAA0825
Genes (43): DIS3L2, GNS, PCDHGC5, OR1K1, USP49, JUN, TRPV5, CENPO, INPP5D, VCP, TEX26, PDGFRB, HOXA4, TMEM141, MTO1, MS4A4A, STX3, STX17, ACOT7, COPA, METTL18, SCGB1C1, SPG11, APEH, POLE3, DMTN, REC8, NSMCE3, SELENOO, PCDH10, GML, SDF2, PRPF40B, ABCB5, PPP1R15B, SYNDIG1L, ERBB4, OR5H1, KRTAP12-3, NUCB2, NLRP2, CFAP221, MAB21L2

Column: media-2.pdf-190-ROM1
Genes (46): PPP1R12B, PRAP1, MRPS6, MAML2, OR6N1, KCNH3, STX1B, TRAPPC14, CFHR2, RMND5B, SFTPD, KIAA1614, SLC16A5, NLRP8, F13A1, EIF3M, BNC1, CX3CR1, SEC23A, B3GAT2, SGMS2, DNM1L, HS6ST3, GPR176, GAN, PRR29, SLC5A12, TIGD7, DDX24, CCDC51, RDH5, ZNF71, OR5K2, SH3BP5, TEX101, SLC15A4, CS, FYN, DHRS7C, VPS37B, ARSJ, SLC51B, ITM2B, USP9Y, FAM3A, TBC1D15

Column: media-2.pdf-191-FAT4
Genes (48): RBM15B, MTIF2, AQP5, ALS2, LAS1L, RAB1A, WRNIP1, MYOZ3, L1TD1, BCHE, RBMXL1, ZNF534, S100A7A, CYSTM1, RPS6KB2, SELENOV, DNAJC11, PIR, DAZAP1, EPB41L5, NEMP1, ZNF181, ZNF155, KIF12, SNX3, HNRNPUL1, KRCC1, SOX1, RPS21, HSFY1, CAMSAP1, TRPC1, GRID2IP, FAM120A, BLOC1S4, FBXL14, NAA15, B4GALT1, ATP6V0E2, TMEM236, TSPAN1, TMC1, ZNF296, ZBTB40, MYOD1, TNFSF11, CFDP1, NR2C2

Column: media-2.pdf-192-OTUD6B
Genes (47): PLEKHG2, MYT1, MMP1, PLP2, SOX15, PODXL2, PRKAA2, SNCAIP, RORA, CARS1, EEF1A1, GNAT2, EFNA5, SPINT1, FRMPD2, GDPD5, OCIAD1, SNX25, HMBOX1, IQCB1, PDE4D, GPN2, SCAF1, POU2F1, CD46, CTBP2, ETV6, OAT, RPL3L, TRIB1, SPAG9, LPAR6, CRHR2, ZSCAN23, UBE2G1, FBXW2, SMCR8, NHLH1, MMS22L, GDF7, A1BG, GPR174, PRKCB, WDR72, FAM90A1, PTK6, YTHDC1

Column: media-2.pdf-194-GPR20
Genes (46): ERCC6L2, IL21R, GTF2H2C_2, DHCR7, SIX2, KLHL5, SERGEF, PPIAL4E, PGA3, NINJ2, FMN1, TEX29, ATF7IP2, SRXN1, ISYNA1, INPP4B, NR1H2, ZNF577, BBLN, ETAA1, CYLC1, UBE2B, ADGRL1, TARS3, ZNF875, ZGLP1, TMEM37, PFKFB2, TMEM237, HPCAL4, GCNT1, ALDH3A1, PGAP3, JRKL, ZNF117, CAPNS1, SERP1, TRIM26, DAB2, MBL2, PLCL1, OR4A15, KLRC4, MRPL41, VCY, ZNRD2

Column: media-2.pdf-196-HOXC6
Genes (44): KRTAP10-9, CDK18, OR10H3, RHCG, PYGO1, COL11A2, USP6, RSBN1, CDH15, BTN1A1, FOXS1, GSTCD, ACKR3, ZBTB4, ELOVL7, UTF1, PLXDC1, ACOD1, FBXO42, HNRNPM, SLFN5, EXTL1, MARCHF10, RAB11B, SLC44A5, FRRS1, POLI, CD8B, USP17L10, RPS27A, PXDN, SGSM3, UCMA, MMP7, EML3, TES, POLR1B, MANBAL, HSFX2, TIMM17B, RNF138, MAB21L1, NOP53, ADRM1

Column: media-2.pdf-197-FNDC3B
Genes (46): SACK1H, RYR3, SPRYD7, FBXO2, HACD1, DIXDC1, RPL38, BMP4, OIT3, CD200, FAF1, PODN, HEBP1, DCDC2, OR2T8, LIMA1, DLK2, PCDH18, WFDC5, OTP, RHAG, AMY1C, METTL21C, CTXN2, MBD3L2, TRPV4, WDR49, CIB1, B3GALT2, UPF1, ENTPD6, H4C8, ABHD17A, BTG3, HHLA2, KRTAP19-2, CDC7, EBI3, SLCO1C1, ZNF627, LUZP4, ACTRT1, TNK2, SCN2A, PTGDR, CD276

Column: media-2.pdf-199-MYO1F
Genes (45): LEFTY1, TXNDC5, SRGAP2B, CFAP20, DNTTIP2, SPRYD3, CYREN, LYPD8, SPAST, MISP, HIBCH, PPP1R8, ABCC6, C1orf216, COLEC11, CCDC160, UBR4, TSBP1, UNC13D, GK, PELO, RRP7A, KCNT2, CTNNA1, SLFN11, ZBTB7B, LRCH2, DDX54, PRDM13, LYN, RS1, PARP1, RBL2, SDS, IL1R1, CRMP1, POMT2, ZMAT4, TMEM200A, ZNF783, ARL10, MAP4K3, ATG4A, PCDHB9, SPZ1

Column: media-2.pdf-205-WDR93
Genes (41): CT47B1, IGSF1, TAS2R16, VPS52, TRPM4, REEP2, NDUFA5, MRPS16, EME1, PLAUR, IRF1, TCF7L2, MOB3B, ZNF555, TMPRSS13, DDX60L, C1orf74, CD207, POU4F1, SPA17, CNGA1, PIAS1, SLCO6A1, MYO10, PPP2R5A, DCAF12L2, ATP6V1F, CIMAP1C, ZNF367, RLIM, OR4F15, CWH43, PBX1, ZNF133, ARAP2, DCAF1, DHRS1, ADAMTS13, AKAP10, ASXL3, CAMKK1

Column: media-2.pdf-209-SPATA21
Genes (48): ERICH6B, RPL7A, CXorf49, C10orf62, NPDC1, PLEKHM1, RTL10, NDRG1, ASPH, MSL2, TAP2, DYNC1H1, COL6A5, ZNF766, IL20RA, ULK4, UNG, PLEKHA6, ALKBH1, ADHFE1, NDUFS2, C14orf132, BCOR, MYBPC1, SOX2, TMBIM6, LRRC3C, MLC1, NPW, APLP2, GSTK1, PDCD5, RUBCNL, DUSP18, ADAMTS15, SLC43A2, ECHDC1, TMEM196, TALDO1, PYCR3, CCR1, VPS37D, SNIP1, SMPDL3B, COG1, CPSF4, SLC2A4RG, EGLN2

Column: media-2.pdf-215-KCTD1
Genes (49): GPR148, ATP6V1G2, MCEE, LMBR1, LNP1, RFX2, HS3ST3A1, MORF4L1, BLTP1, TMEM220, ATP4B, KIF5C, SPRY2, PDZD7, RAB11A, NAPA, TUBE1, TMSB4X, BUD13, DAZAP2, GET4, METAP1, PCDHA11, RDH16, KLHL9, SLC38A12, RHD, SLC16A4, CPNE2, SRPX, BCKDHA, PPP1R21, DAB2IP, HPX, TINAG, PTPRS, SERPINA9, SH3BP5L, LMCD1, HNRNPH3, LCE3B, CMTM1, STMP1, SACK1D, HEPH, PDE4C, PIGS, CXorf51A, SIPA1L1

Column: media-2.pdf-218-TSPAN18
Genes (48): ESCO2, ZNF79, PNMA2, WASHC4, BKGD, ATXN7L3B, FBXO11, CLDN25, LACTB2, AHR, TAGAP, FKBP9, TYRP1, KIF2A, PLCXD2, PTPA, WDR48, C8A, PNKD, NME4, TMEM8B, CYP19A1, DSEL, PTPRJ, CDH10, GPRC5A, BEND6, WFDC2, WIPF1, RSU1, KCNN3, ANKRD27, KHDRBS2, SREBF1, DRC5, PPP4R4, KRTAP29-1, NDUFB2, CLCN3, STS, YBX3, SLC16A2, MOK, RPS28, GRIN1, TSC22D4, NSF, ATP6V0A4

Column: media-2.pdf-223-CACFD1
Genes (46): RNF212, MYH15, EIF4A3, TMEM128, PECR, NARF, CENPF, MPPE1, GADD45G, TEX14, UBE2J2, MATN2, EPHX1, CIITA, CEL, NIPAL4, TCN2, SLC29A1, CD27, SULT2B1, ZNF430, DCAF4L1, NPTXR, PUS10, RAB36, SLC17A4, SELE, RNASE1, IBA57, CACYBP, CSRNP3, SPIC, WDR88, MAGEA11, ZNF713, HECW2, SLC23A2, FOXP4, API5, TMEM179, TMEM161A, CFAP36, SALL4, NUP107, LRRC14B, CEMIP2

Column: media-2.pdf-225-OSCP1
Genes (45): TONSL, METTL22, SLC46A2, TMEM94, CRNN, CCL24, RNF181, AKT1, PALM, BCAR3, SRPK1, C1orf198, MRPL42, ITSN2, DNAJC2, CCDC116, MRPL22, UNCX, CADM1, CEND1, KRTAP1-3, LRRC8E, CAPRIN2, SLC36A4, AKT3, CLEC17A, PPFIA2, CRLF1, PDZD8, SELENOP, KARS1, MAGED4B, RPS6KL1, IP6K1, TANGO6, SLC34A2, SULT1C4, ZSCAN29, GPNMB, C3orf22, APOL6, IRGQ, MAGI2, DUSP2, SH2D1B

Column: media-2.pdf-228-ZNF781
Genes (47): ZNF417, GSTT1, LAMTOR4, OCSTAMP, SNAP47, PELI1, INPP1, H2AC17, RAET1E, DMRT1, ZNF552, MAB21L4, MYOM2, FOXH1, CSTPP1, PPP1R18, WDR13, PSMA1, RHO, TBC1D17, RPS3A, FXYD6-FXYD2, PTRHD1, ARHGAP20, ADAMTS19, COL1A2, SETD5, UVSSA, OR13C2, FFAR4, KLF3, CXCL16, ANKRD13A, GARIN4, LYL1, TEAD4, DNAJC5G, INSYN2B, C1QTNF9B, PDGFC, ZMIZ2, IQSEC3, KCNA4, OPN1LW, CNGA4, RPL5, CCNI

Column: media-2.pdf-232-TRAPPC13
Genes (45): PIK3R3, GAS2L3, CCT7, LAMP1, SLC2A13, DUSP15, SOD2, ATP6V1B1, C20orf144, MRPL49, MSANTD3-TMEFF1, INSRR, PTEN, CHIT1, REN, VSIG10, FCHO2, AURKC, KRT37, UQCRFS1, PPP1R1B, LHX5, RAB12, TNFRSF1A, NACA, ZNF223, PDX1, GALNT17, ZBED2, CCDC39, CDT1, CDK1, GPR157, SMARCC2, ALKBH7, NEIL1, PRR15, ZNF121, CRYGB, DCUN1D3, OXLD1, HSPB1, PPP4R3A, IDH1, GREM1

Column: media-2.pdf-233-QPCT
Genes (43): ISLR, GPS1, CLASRP, NPY4R, CYP4A11, IL1RAPL2, PROX1, ZMYM4, PTPN2, ZNF425, CELA2B, LIMCH1, FAR2, ARV1, MGAT4B, TBC1D21, POU2F3, VANGL1, TRIM10, ABCD4, BTBD9, SLC44A1, DDX21, PSEN1, OR2T6, EML4, P2RX5, RCC2, ERV3-1, MUC7, RAD50, MXD3, PRSS2, NTMT1, NT5C, UGGT2, ARHGEF4, HESX1, IL9, FCHSD2, HS6ST2, GALNT3, ATRIP

Column: media-2.pdf-248-KCNJ12
Genes (44): FAM181A, OR51I2, KDM3A, NR1I3, ST6GALNAC5, KCNK12, RBFOX2, SCLT1, GRM7, CALCB, RBM24, ADAM32, KLHL2, PEAK3, CEP104, TNFAIP8, ANKRD28, TATDN3, CHRNA5, USP6NL, SKOR1, SYP, NOX3, PDCD2, GFRA3, PSAP, PSMD3, TSPAN14, ARL5A, CNIH4, BTNL9, INSIG1, EIF2B5, BBS2, CHCT1, FAM81A, ELMO3, C5orf63, SH2B3, TRHDE, TMCO1, MAPK6, STX11, OR10T2

Column: media-2.pdf-251-ZDHHC11
Genes (49): SYTL1, RPL11, ABL1, PRR23C, POFUT2, LRP11, SLC38A11, TEKT2, TGFB3, TENT4B, OR13C5, CHTF8, DLD, PLEKHA3, CCND1, LRRC39, TMEM121B, C1orf210, SLN, RIDA, ASB11, PCDH8, LRFN1, CLP1, NKIRAS1, COL5A2, CBR3, RSPRY1, OR2L5, MAP7D3, TLCD2, ERCC2, ABCC3, LPCAT4, AIMP1, RPL17, SLC2A4, COL24A1, IQCF5, PPP6C, UTP14A, RNASE7, SLITRK2, WSB2, SMPD2, ACTA1, TMEM191C, DDIAS, ARMCX3

Column: media-2.pdf-257-NBPF3
Genes (48): GLI2, IFT140, TEX44, GALM, KLRG2, BCL2L10, CA5B, ESF1, AIFM2, GSTA3, BSPRY, SORCS3, TCEAL7, REEP3, RNASEH2A, ARSB, ZBTB5, FKBP14, DMTN, PXDNL, LEMD2, H4C11, GDPD2, KCTD9, MLKL, PAFAH1B3, BRD8, CHMP1B, HLA-E, TRIML2, MYCN, NRARP, XKR8, RIOK1, CALHM3, MESP2, RNASE8, SLC45A3, CMTM8, ESYT3, LRRFIP1, HPCA, PIKFYVE, OARD1, PCSK2, KCNC3, SAXO6, TET3

Column: media-2.pdf-259-GRPEL2
Genes (50): SMAD2, H2AB2, MMP9, TDP1, CCL11, CENPL, CXCL12, FAHD2B, WBP4, ACP2, NHSL3, TXN, GJB3, ARL14EPL, HAUS1, NHLRC4, MSLN, CDX4, POLR3B, CNGA3, TMEM171, CHCHD1, SLC9A1, CLTRN, ZBTB2, C3, FSIP2, JAM2, PTER, CDC14A, CIBAR1, S100B, GYPB, SPATA31A1, NAPRT, BRIX1, KLRK1, CER1, WWTR1, KRT36, TMEM45A, TMEM230, EML6, OR5V1, YY1AP1, PTPN12, PMS2, FARP1, CFAP126, COBLL1

Column: media-2.pdf-270-IGF2BP3
Genes (45): NPFFR2, TMEM25, C18orf54, TPD52L2, PLGLB2, OLIG2, UBXN6, DEFB116, ZNF860, GLYATL3, PALM2AKAP2, RAB8A, MSR1, TAF1, TRMT10C, GZF1, CEP135, CDY2B, EFS, ZNF491, NXN, DENND4C, SLC9A5, CD63, SLC4A7, KCTD6, ZNF253, GTF2H5, MPPED1, BAG2, WT1, GOLPH3, MRPL12, PLAT, TTC5, BAZ2B, PGLYRP1, TAS2R42, DDI2, MINAR1, GTF2IRD1, LCK, OR6C2, MEP1B, P2RX7

Column: media-2.pdf-287-SLC9A2
Genes (44): KIAA0319L, ABTB3, GCOM1, COX6B1, PARD6G, CLINT1, SPART, ITGA11, SUSD4, SAV1, GPHA2, SAR1A, NME7, SH3KBP1, TMC3, FN3K, CXCL3, CHRM3, MSRB1, GLTP, FUT7, C22orf15, ANKRD18B, BEST4, ADGRG4, PRAMEF4, XIRP2, BTN2A1, DAW1, TCEAL2, CLDN18, RALBP1, SRP68, CA9, TECTB, RND3, MROH9, GAD1, MIDEAS, EDARADD, KRTAP19-3, KTN1, TBC1D2B, CCR6

Column: media-2.pdf-293-ANGPTL2
Genes (47): MRPS7, SRSF8, TBX5, GPR137B, NAT10, MROH8, COX6C, NHS, SLC32A1, NR1H3, ANKRD39, MXRA5, VCPIP1, POLN, NDUFA2, MGME1, PTCD1, BRINP1, DYNLT4, KBTBD11, ACBD5, LRRTM2, IGFBP7, ENTPD3, RAD23A, RAB10, GAP43, SLC22A24, TBC1D24, IFI27, MAPRE2, RPL36AL, VIPR1, KLHL24, NTF4, RDM1, ZNF48, NIN, ANKRD34A, PCLO, ZNF880, TXNDC15, MFRP, APOC4, PYGB, EXOSC10, LYPD1

Column: media-2.pdf-306-SPAG16
Genes (44): TGFBR2, MRPL16, SAXO2, IFT56, TRIP11, FGF13, FCRL3, CNPY4, SNX4, NOA1, MTHFD2L, JOSD1, RPRM, HDGFL3, ZNF593, MYL11, HOXB2, MCAT, SYPL1, CCDC81, ATG13, F9, HMOX2, EPB41, SPANXB1, IPO5, ACRV1, KIAA0930, BAGE, UGCG, SAMD8, TMEM79, PIK3R5, PARP11, SEMA3B, GNAT3, CLK4, TBX2, RNASET2, CD96, PEX13, C3orf80, ACAT2, LIG3

Column: media-2.pdf-307-TTC27
Genes (42): CLSTN3, SLF1, ACAP3, REST, PSKH2, TMEM177, CDH16, ATP5PD, PCNX2, DUSP3, GRM1, AGPAT4, SLC39A14, STK40, YJU2, TMEM144, ENPP6, ZC3H7B, BIRC6, RNASE3, JUP, LYPD2, BEST3, IMPDH2, XRCC5, TBKBP1, FSBP, HNRNPL, SMC4, PSMB9, OTUD4, HTR3A, SSTR2, MYLIP, SLTM, GSAP, TGM4, HSPA1L, TESK2, MRPL43, QPCTL, SLC33A2

Column: media-2.pdf-365-SCD
Genes (39): UBE2NL, OR1L4, SLC25A4, IGSF5, FAM217A, FAM221B, TRHR, OR13C9, ADAD2, BMP2K, FER1L6, AFM, POC5, REXO4, CT45A2, STK17A, PROCR, ECRG4, MTA2, TSPY1, NUDT5, COIL, CFAP68, MELTF, SCAMP1, CNNM1, RUNDC3A, SS18L1, DOK4, USP36, CDKN2C, METTL14, DHRS7B, ANKRD44, TP53TG3D, CBX4, AXIN1, PRR23B, VSIG1

Column: media-2.pdf-405-CHFR
Genes (50): MIDN, PARP4, AGXT2, LIMS2, NLRP1, AP1B1, C1orf94, GABRG3, PSMD7, EMC8, ITPRIPL1, CCDC138, CD80, PHOSPHO2, GABRR2, TRIM25, ADGRA1, GLIPR2, UCN, TNFAIP6, KLRB1, TRIM67, ZFX, UNK, EZH2, SI, CHAC1, RBAK, GNL1, NPM3, PDP2, AIP, BTF3, ATRN, NUPR2, TNFSF14, ORAI3, ZNF354A, APOA5, NOP2, ACSL4, ZNF510, PKP1, HEYL, ABCA13, UGT2A1, CHD1, TRIM40, TAF12, DYNLL1

Column: media-2.pdf-406-URB2
Genes (47): VSIR, TTC7A, TP53I3, HOMER1, KLRC4-KLRK1, FBXL7, TSPAN31, NCSTN, RLBP1, BCL11A, PTBP1, ADSL, TFCP2L1, AGPAT5, OR10A7, GOT2, CEP78, ZNF77, PIGF, ANO7, TULP4, KAT2A, TBR1, LYG2, DSG1, PAX8, CGN, RNFT1, RPS12, UBFD1, PIK3R4, CTDSPL2, TBX3, E2F4, RXFP3, DNAJC28, ATXN1, RBAK-RBAKDN, ANGPTL4, HSFX1, PPP2R3C, KPNA2, TOP2B, OR5A1, CHRAC1, QRICH1, CDC42BPB

Column: media-2.pdf-410-TAF5L
Genes (47): MPV17, IRF6, SP4, DTX3L, TUBA1B, VRK1, TBC1D31, PTS, GDPD4, TP63, SMAD5, URB1, CR2, MMP28, UQCC2, PTPRB, MS4A7, SMIM21, THBS4, EEPD1, TM4SF20, TMEM115, ZNF638, LPXN, PTGFR, RHOF, RBMX, TNS3, SCAF8, LLPH, NEMF, ADAMTS1, UBE2D4, SUCLG1, GMNC, CDIP1, TOMM7, NIPA2, TASP1, TCF20, SLC7A14, ZNF560, PSPC1, TASOR, TMEM247, OR6C75, SEPTIN5

Column: media-2.pdf-413-PTK2
Genes (44): AASS, SLC39A9, HEMK1, LMNTD2, CNOT11, HUNK, BAZ1B, POLD2, NFYB, PRRT4, EPGN, MEA1, TRPS1, NDUFB10, NME9, TREH, DARS2, CCM2, ZNF20, STIM1, FEV, CCDC7, PDE7A, PSMB5, URGCP-MRPS24, GRHPR, CARS2, SFRP4, OR2G6, UBASH3A, NFE2L3, NDUFS4, FMOD, SLC35F2, GTF2A1, GOLGA4, ASPRV1, SOX12, CNOT10, C1GALT1, SMS, KLHL41, SGF29, TUBGCP2

Column: media-2.pdf-414-PRIM2
Genes (48): LRRC72, ARL16, BCL2L11, PDE5A, ARMH3, KLHDC8B, GATAD2A, TEX46, NELFA, ARID4A, EIF3D, SP140L, USP48, PKD1L1, SLC10A1, KRTAP19-7, MYCT1, MFF, SPDYE2B, RNF139, MARCHF3, DCPS, POM121L12, TPR, IRAK1, LDLR, CALCRL, JMJD6, SLC6A8, VWDE, HNMT, PCK1, PDK1, PM20D1, ELL3, ENPP3, XKRX, ORC6, SLC30A1, NCKAP1, NVL, RETREG1, SLC37A1, PLAA, HEPN1, NIPSNAP2, ARTN, SMC6

Column: media-2.pdf-416-DHX36
Genes (22): VMA22, TRIM24, CEP97, CDKN2AIP, WDR82, ZNF395, MORC2, COPS8, MPHOSPH8, NEK4, CNOT1, ATF7IP, LOXL3, ACTR1A, SRSF6, SP3, TRIM33, SCAPER, U2AF1, DHX29, NELFE, PPP2R1A
